Paper: PMC10838347
Source: Rummagene, which extracts columns of genes from supplementary tables. Genes are given as human symbols even where the study used another organism, and not in the table's order.

Column: v319.xml-Table_3-Unnamed_3
Genes (8): ADH1C, CREBL2, DNAH12, FZR1, HBG2, PUF60, ZDHHC20, ZNF823
